Source: Rummagene, which extracts columns of genes from supplementary tables. Genes are given as human symbols even where the study used another organism, and not in the table's order.

Genes (726): DNER SBSN GPR37 PTPRF LILRB5 CNTN2 USP28 LRRC25 SERPINA5 ICAM1 ANGPT1 GZMH TXNRD1 ENTPD5 IL2RG VEGFC MCEMP1 CXCL9 SERPINA3 SCPEP1 LILRB4 S100A13 SORD DHPS ANGPTL2 PODXL2 ADAM9 RNF149 ITM2A TNFRSF6B VAMP5 NADK IL2RB GALNT7 CBLIF SPINK2 CHAD TNXB SHMT1 RNASE6 HGF GPRC5C CD72 MAN1A2 FEN1 SYNGAP1 RANBP1 CPXM1 CNTNAP4 C4BPB IL2 CD200R1 ITGB7 NOTCH2 TNFSF13 TREH IL1A FCGR3B HEPH CDON MBL2 CXCL10 SIGLEC15 CD300E GAS6 TINAGL1 HPCAL1 CXCL8 CD63 IL1RN DPY30 ADAM22 VNN1 SERPINA4 FASLG CD6 HMOX1 PON1 FAP IL33R C1QTNF1 EPHA4 FLT4 CRYZL1 ASGR1 MSMB GIMAP7 XCL1 TMEM106A MERTK IMMT XG PROC SELP C2 SRPX C1RL ADAMTSL2 IDUA APOA4 TNFSF13B ACP6 CTRL DKK3 C1QA NECTIN2 COMP IL15 CD276 DCXR CA14 CLEC4G TPP1 CSF1 MFAP5 CD160 KLRB1 SCARF2 LAMB1 HBEGF MATN3 IDO1 PCDH17 LIFR GPI ADA2 NPTX1 CSF2 CLEC1A BOLA1 GBP1 PPCDC CD93 ART3 LILRB1 KIT LILRA4 CLSTN2 PVR ADA GRIN2B CLC NCAN CD7 ZBP1 IL10RA GLA NID2 IL2RA CD38 ATG16L1 CSF1R IL1R2 APP KYAT1 IL34 SCRIB DPT ENTPD6 CX3CL1 TPK1 CCL16 LILRA3 CEACAM8 LAMA4 CD4 CPA4 FCRL2 ITGA11 CDH6 PCDH1 PDIA4 SEMA4C LTBP3 EZR IL10 POSTN CR2 GHR GOLM2 TREML1 LILRB2 RAD51 CLEC4C FOLR2 WFIKKN1 CTSO CKB LCP1 APOM PPP3R1 CXCL1 ADGRE1 CCL8 CD84 CLEC7A CD5L NHLRC3 THOP1 BCL2L15 CCL24 OMP GBP2 LAIR1 IL12B GAL GZMA RETN CPQ CD300LF PILRA BMPER NCF2 HSD11B1 NAAA CXCL6 TNFSF10 SMAD3 OMD IL3RA KIRREL1 LILRA6 ENPP7 MEP1B LMNB2 MMP9 DPP7 LAG3 CR1 SELE BGN RIGI MIA SMPDL3A LMNB1 OGFR FCRL5 IL17C CWC15 PTPRK MAMDC2 FGFBP3 EDN1 CD70 MPI C6orf58 GNPDA1 TRIM21 KLB IGFBP7 ANGPT2 KLRF1 TLR3 TRIAP1 GRN CD300C TTR TNFRSF4 CD177 MATN2 FUOM LYN MANSC1 SEPTIN8 SRC CD226 CFB CRIPTO CTSH LRRN1 CLEC3B MEGF10 KITLG KIR2DS4 SERPINE1 PDCD1 CD40LG NT5E CD83 TNFRSF1B SFTPD FES EPHA2 IL13RA1 NAGK CD36 ITGAV C19orf12 RABEPK PLA2G15 GNLY GGH SSC5D ADGRE5 FGL1 COCH ZBTB17 GRPEL1 FBLN2 PLXNA4 ST3GAL1 CCN3 SUOX CFHR5 CASP7 SIGLEC1 HLA-E MPIG6B NPL IFI30 CXCL5 HNMT C9 TFRC PDGFB OSMR TIMD4 COL2A1 THBS2 MDH1 CDH2 VNN2 IL18BP ULBP2 CCL7 CDHR5 RNASET2 TYMP NCR3LG1 MSR1 TNFRSF10A C1GALT1C1 FOS CD164 CCL21 PIK3IP1 IFIT1 PLXNB3 RSPO1 CCL4 TCL1A LTA LTBP2 SIGLEC8 B2M OSCAR SH2D1A IL6ST SIGLEC9 ANGPTL1 JCHAIN PON3 CD74 GSR BLNK CD27 IL3 MXRA8 OLR1 ERN1 STAU1 CRTAM PGR CD14 NRP2 AMOT NTF3 CTSZ IL12RB1 CDH15 ASPSCR1 MAMDC4 HLA-A CLEC14A SLITRK2 MILR1 CCL17 PILRB KCTD5 ENTR1 CD300A MKI67 CD274 AHNAK2 AFM VWF CHCHD6 CNP B4GALT1 FUT8 PTPRZ1 SPON1 LRRC37A2 APCS CXCL14 PTPRS TMSB10 NUDC RRM2B RRM2 UMOD TLR1 CCN4 OSM SERPINE2 NOMO1 SEMA3F COL3A1 NPHS1 LY9 PSME1 PQBP1 ICAM3 DSC2 CLEC6A TNFRSF10B MMP3 VMO1 IL33 HPSE ITGA6 MEP1A CALCA CA9 TACSTD2 FGFR4 TMEM25 VIT FYB1 GPC5 PLB1 PRDX1 IFNGR2 M6PR SCG3 IFNAR1 GIMAP8 PLAUR SIGLEC5 PDGFRA CD101 AFP CD80 TNFRSF19 CKAP4 PLXNB2 NELL1 GLB1 SLC39A14 FETUB SEMA7A CEACAM1 GZMB DDT WARS1 LGMN DNPEP ENPP6 EPHB4 TNFRSF9 REN TNF DCN CD99 TNFSF12 EFNA4 IL15RA ADAMTS8 CPOX LEFTY2 REG4 GFER CD79B ITGAL VCAM1 PSME2 MZB1 LRG1 STC1 TFPI2 SIRPB1 HAVCR2 PDIA3 VSNL1 KRT5 CCN1 PDIA2 ROR1 JAM2 CHMP6 LRIG1 IGDCC4 IL17RB HS3ST3B1 APOC1 PDCL2 ADGRG2 CD1C CA6 SERPINA7 CLSTN3 PLA2G10 CXCL11 SKAP2 SLAMF8 IL18R1 FGF5 PDGFA CRLF1 CLEC4D TNFRSF13B CD3D IGDCC3 MOG QPCT DCTPP1 SIGLEC7 MTUS1 GP1BB FKBP4 ALDH1A1 RASSF2 FGFBP2 KIR3DL1 TXNDC5 ZNRD2 PPBP AGRN SAMD9L PTP4A3 SIRPA TNIP1 SSNA1 RIPK4 IFNG MDGA1 EPHB6 RNASE3 SIGLEC10 KYNU ADM CSF2RB FCAMR MAD1L1 ARSB NUDT16 DLL1 IFNLR1 SUSD2 ITGA5 LGALS3BP DKK1 ORM1 SERPINB1 NFASC B3GNT7 PSG1 SSC4D ITIH3 SPOCK1 SERPINA9 SMPD1 CD22 ICAM2 GALNT3 DPP4 BACC1 CEACAM6 SCARB2 MMP1 CCL19 CCND2 TNFRSF8 SLAMF7 ADAM12 KIR2DL2 CREG1 SEC31A ACRBP TGFA C1S CETN3 DMP1 TNFRSF11B CLEC4A IFNL1 STC2 S100A12 PGLYRP1 ADGRG1 PLAU UBE2L6 LILRA2 VASN HRG RCC1 EPO LAIR2 MET FCRL6 ANXA5 SPP1 NCR1 SEMA3G ALDH2 HHEX CTSC MMP10 DTX3 RBP7 PAXX CCDC50 LILRA5 CDK1 L3HYPDH VSIG4 CELA2A TPR IL17D SERPINB9 SDC4 DUT LPO CCL3 ESM1 LONP1 KIAA1549 STAT2 FUT1 SIL1 SDC1 IL22 SERPING1 SORT1 EDAR EFNA1 ERBB3 LIF DBH SCRG1 NOTCH1 CD48 ASGR2 MLN IL18 SYT1 LAMP3 BST2 CCL20 PDCD1LG2 TCN2 SCLY CLEC1B NPTX2 ADAM15 CRTAC1 GALNT5 TXNDC15 C1QL2 HEXIM1 CCN2 TCOF1 ITGBL1 HMCN2 CTSD KLK13 NRP1 LRP11 CNTN1 CLEC11A IL32 SELL GABARAP CEACAM16 LGALS9 GP6 DDR1 ADGRE2 CD8A CXCL3 MARCO COL4A1 GCNT1 VGF DAAM1 EIF4EBP1 SHISA5 EREG SIAE FGFR2 CRIM1 IFIT3 ASAH1 LAP3 ANXA2 AHCY RECK F9 CRELD1 SIGLEC6 CXCL13 KLF4 NMI MAPRE3 ASAH2 NOS3 BLMH NIT1 BTN3A2 STAB2 CD86 CEACAM21 RNASE1 HTRA2 TIMP3 LY75 FCRL1 BCL2 CDCP1 TNFRSF10C CAT PDGFC SOD3 LCN2 EGFLAM EGFL7
Column: mmc3.xlsx-Lmer_post-hoc_D0_vs_D8-Assay; mmc4.xlsx-Lmer_post-hoc_D0_vs_D10-Assay; mmc5.xlsx-Lmer_post-hoc_D0_vs_D14-Assay; mmc6.xlsx-Lmer_post-hoc_D0_vs_D28-Assay

Genes (725): CCL8 FCAMR FAP SIL1 CFB ICAM3 MMP1 NCF2 SEMA3F DCTPP1 C1QTNF1 FGFR2 CPXM1 IL34 CKAP4 PSME1 CRIM1 IDO1 TLR1 MPIG6B ADA2 CHAD NHLRC3 ITGB7 LEFTY2 DPP7 LRRC37A2 PIK3IP1 C6orf58 IL15RA SEMA4C CASP7 FES IL2RB SPON1 NPTX2 VEGFC LGALS3BP ASAH2 VNN1 SERPINA9 PDGFC SCRIB SIGLEC5 CDH15 GALNT3 VCAM1 TINAGL1 CLEC14A EGFLAM CLEC11A ANGPTL2 MILR1 C19orf12 TNXB RAD51 TNFRSF9 ATG16L1 HTRA2 CDON RNASE6 LAMP3 SH2D1A MLN CCL20 VAMP5 CEACAM8 GPC5 HNMT EPHB4 CEACAM1 TPR SAMD9L SRC GIMAP7 PTPRF SLAMF7 LAMA4 TNF LRG1 ADAM15 KRT5 MERTK IL2RG BGN TNIP1 IL22 NAGK ERBB3 SERPINE2 LIF SUSD2 IL3 SCARB2 ASGR1 FCRL5 CD74 KITLG PLA2G15 SIGLEC6 AGRN PDCD1 DBH TPP1 HHEX MATN2 TNFRSF10A SUOX IL15 TCOF1 LAG3 CD300LF B2M JCHAIN SELE PDGFRA PCDH1 CEACAM6 EREG IFNAR1 ALDH2 PDCL2 SELP PILRB CXCL5 VASN TIMD4 CWC15 IFNG GPR37 DCXR IFI30 BACC1 MPI ADAM12 CD84 CD101 HMOX1 HEXIM1 MXRA8 MAMDC4 LYN SIAE SBSN CLEC3B IL33 LILRB2 DPY30 TXNDC5 FOS CDH6 ITGAV DLL1 CA9 CTSO TACSTD2 DUT CRTAC1 PDIA2 MAPRE3 ITGA5 SCRG1 ITM2A CCN1 CPOX TLR3 CREG1 REG4 CNTN2 MSR1 CCL16 ADGRE1 CD79B CD48 IL10 SMAD3 KYAT1 PRDX1 EIF4EBP1 DDR1 APOM TNFSF10 BMPER HLA-A ANGPT1 SERPINB1 TNFRSF19 USP28 IFIT3 TRIM21 CD27 GAS6 EZR VMO1 HS3ST3B1 SYNGAP1 IFIT1 DHPS CD160 FASLG KIRREL1 GNLY TFRC IL1R2 GGH B4GALT1 AHCY CTSZ RECK CD4 VIT OGFR GBP1 FCRL6 APOA4 KLB CLEC4G FGFBP3 CNTNAP4 NADK CSF2 CEACAM21 CD86 LTA LCP1 CXCL10 RIPK4 BCL2 APCS CELA2A SORD SCG3 ITGBL1 GRN GHR OSCAR GBP2 CALCA PLA2G10 CNTN1 SLITRK2 MZB1 CLSTN3 REN SCARF2 HPSE IGDCC3 SIGLEC8 GRPEL1 ERN1 EDAR GLA RNASE3 CXCL9 CDK1 SEPTIN8 CD300E MIA SMPD1 TXNRD1 DKK1 TNFSF13B CD177 STAB2 PTPRS ADM DCN PLXNA4 DKK3 CLEC4A IGDCC4 EPHB6 EPHA2 VSIG4 C1QA MTUS1 TNFRSF13B TNFRSF6B CEACAM16 LRRN1 BOLA1 PILRA FUOM ENTPD5 LILRA3 B3GNT7 PDIA4 CDH2 ITIH3 CD80 PPP3R1 CLEC4D WFIKKN1 TPK1 PON3 CD8A XG OMP CTSH CD300A CD70 CD5L ADGRE5 RNF149 CXCL6 PLAU TRIAP1 FUT8 CD72 IL1RN ST3GAL1 SRPX CCN3 FCRL1 GABARAP RANBP1 KIR3DL1 ORM1 MMP9 OSM CLEC1B SPP1 TNFRSF1B HRG PLXNB3 CD164 HPCAL1 LILRB5 SERPINA3 EFNA4 IL2RA WARS1 CHCHD6 FCGR3B LPO STAU1 PPCDC SIGLEC15 SLC39A14 CD63 STC1 NRP1 RBP7 KLF4 LAIR2 ENPP6 IL32 NPL SIRPA TTR KLRF1 PDGFA FUT1 COMP MBL2 CRYZL1 NECTIN2 GZMH CTRL IL18 SMPDL3A SSNA1 CD274 ACRBP MOG SCPEP1 NPHS1 DMP1 RETN ULBP2 BLNK CCL7 SERPINE1 DSC2 NTF3 THBS2 COL2A1 MARCO NT5E ICAM1 RIGI AFM GOLM2 QPCT LILRA6 GPRC5C C1RL ADGRG2 SIGLEC9 ZBP1 CXCL1 ANGPT2 NCR3LG1 LAP3 CCN2 CSF2RB CXCL14 LGALS9 PGR CDCP1 RNASET2 THOP1 CDHR5 MAN1A2 C2 ANXA5 CLEC1A ROR1 LAIR1 TIMP3 NCAN TFPI2 MATN3 PTP4A3 TNFRSF10B GALNT7 SKAP2 NUDC TNFRSF8 DDT LMNB2 ITGAL RASSF2 SPINK2 GP6 NMI HEPH CNP CCL17 IFNGR2 CCL19 TNFSF13 STC2 CXCL8 GSR NPTX1 M6PR MDGA1 FETUB CRIPTO ENPP7 ASPSCR1 ESM1 CR2 SEMA7A SYT1 TNFRSF11B C1QL2 C9 TXNDC15 KLRB1 OSMR IFNLR1 PROC GLB1 KCTD5 OMD RRM2B CSF1R NOTCH1 CHMP6 KYNU TNFRSF4 CCL24 IFNL1 LTBP3 FCRL2 KIR2DS4 MCEMP1 NOTCH2 DPP4 HAVCR2 LCN2 MAMDC2 FGFBP2 CA6 S100A13 SIGLEC10 CPA4 NIT1 GZMB LILRA4 MSMB TREML1 CD36 SELL GCNT1 PPBP HSD11B1 LRIG1 MMP3 CXCL13 NOMO1 PDGFB FKBP4 KLK13 SLAMF8 IL12RB1 LY9 SEC31A ADGRE2 CD7 COL4A1 ADAMTS8 EDN1 ADA MEP1B SSC4D NID2 LMNB1 IL17RB GPI TREH CCDC50 ZBTB17 FEN1 L3HYPDH CLC FBLN2 PLAUR DAAM1 CD40LG STAT2 CTSC HMCN2 TYMP CFHR5 PTPRZ1 CCL21 IL18R1 CXCL11 CD83 EPO ANXA2 NOS3 CLSTN2 NAAA ANGPTL1 CSF1 BLMH IMMT LRRC25 SERPINA7 IL12B NRP2 ADGRG1 AMOT SOD3 CXCL3 CLEC7A CD1C ART3 SERPINA4 ADAM9 CTSD LILRA2 LRP11 LAMB1 GZMA PCDH17 MEGF10 CLEC6A COL3A1 PAXX PVR CCL3 IL10RA MANSC1 TMEM106A RNASE1 BST2 S100A12 CRELD1 VNN2 COCH PTPRK MMP10 CD3D SIGLEC7 DTX3 KIR2DL2 LIFR ALDH1A1 IL3RA CD200R1 RSPO1 LTBP2 GFER SDC1 PLB1 OLR1 TMEM25 TMSB10 CD6 F9 ICAM2 SSC5D IL18BP IL13RA1 GRIN2B CLEC4C CD38 CCND2 CAT PQBP1 SDC4 CD22 CRTAM CRLF1 FGFR4 ACP6 IGFBP7 SHMT1 MEP1A TNFRSF10C NUDT16 CPQ GP1BB ITGA11 ITGA6 APOC1 NCR1 PODXL2 AHNAK2 MAD1L1 PDIA3 CCL4 C1GALT1C1 NELL1 HBEGF PON1 GIMAP8 BCL2L15 CBLIF EFNA1 PSME2 TCN2 EGFL7 GALNT5 CETN3 VSNL1 ENTR1 TCL1A FYB1 LONP1 CD226 LGMN C1S KIAA1549 RRM2 UBE2L6 CD300C RCC1 ZNRD2 GAL CD14 CD93 SCLY IL1A AFP LY75 LILRB4 HGF SERPINA5 DNER MDH1 PSG1 ENTPD6 IL33R APP XCL1 CA14 PDCD1LG2 PGLYRP1 BTN3A2 SERPING1 HLA-E EPHA4 ASGR2 CD276 IL17D MFAP5 ASAH1 IL2 KIT FGF5 ARSB SERPINB9 MET DPT IL6ST SPOCK1 GNPDA1 CR1 SORT1 SIRPB1 UMOD TGFA PLXNB2 CX3CL1 SHISA5 JAM2 SFTPD FOLR2 POSTN MKI67 CKB VGF FLT4 LILRA5 SEMA3G VWF CD99 C4BPB DNPEP LILRB1 ADAM22 CCN4 IDUA ADAMTSL2 TNFSF12 IL17C FGL1 SIGLEC1 NFASC
Column: mmc7.xlsx-Lmer_K-means_-_6-Assay

Genes (19): LAMP3 CXCL10 IFNG CXCL11 IL18 CXCL5 TNF IL10 IFNB1 CCL8 IL15 GZMB IFNA2 CCL19 MMP7 IFNL1 LAG3 CDCP1 CXCL9
Column: mmc8.xlsx-Olink_Flex_selection-Assay

Genes (20): GZMB LAG3 IFNB1 IL1RN CCL19 CXCL9 TNF CXCL10 IL15 MMP7 IFNA2 IL18 CXCL5 IFNL1 IL10 CDCP1 IFNG CXCL11 LAMP3 CCL8
Column: mmc9.xlsx-Quantified_Data-Assay

Genes (429): APOC1 TLR3 CD274 CD7 SLITRK2 TBR1 ESM1 SLAMF8 CCN3 IFIT1 CDCP1 MARCO TINAGL1 PPBP GPRC5C FOLR2 PLA2G15 PTPRF LILRA5 ENTPD6 CXCL1 LCN15 CCND2 SCN3A PLXNA4 CDH6 ICAM1 VSIG4 IFNGR2 PSME2 VCAM1 PODXL2 IL1R2 CD8A FCAMR MEP1A SIGLEC6 VMO1 PLAU RECK IFNL1 SSC4D IGSF21 DAAM1 GPD1 SEMA4C LAMP3 SCARB2 FCRL1 MTR ABHD14B CR2 SH2D1A IL3 CD27 MIA PILRA PLXNB3 TYMP OSCAR TXNDC15 CD38 GRN HBEGF BTN3A2 TCN2 CFHR5 FKBP4 ANGPTL1 ICAM2 XCL1 LILRA6 SCRN1 SUOX NOTCH1 GALNT3 ITGA6 HSD11B1 VWF SMPD1 SDC1 SEMA7A IL2RA LGALS3BP GNLY SIGLEC5 CRLF1 APOM LAMA4 DPY30 LIF CD4 NCR1 DNPEP HLA-A LY75 PPM1A TNFSF13 SHMT1 COL3A1 SIGLEC7 S100A13 SIGLEC1 GBP2 CD48 SFTPA1 PDGFA CD74 SERPINE1 SKAP2 DUT OSMR CSF1 CD6 GBP1 GHR ADM TLR1 CSF2RB BLMH IL18R1 IL32 FLT4 CD93 CCL16 GALNT7 OLFM4 TNFRSF1B HMCN2 DKK1 CRTAC1 TNFRSF6B AGRN RRM2 WARS1 ORM1 SEMA3F SBSN GGH TNFSF10 MATN3 FBLN2 APP CD5L CRADD CCDC50 STAT2 GZMH CLSTN2 CD300C TRIM40 OGFR B3GNT7 EPHA2 CXCL10 HRC CRIM1 DCTPP1 SPON1 MERTK CD14 PDGFB KRT5 BLNK PDCD1 GOLM2 MCEMP1 IGDCC3 SRPX ASAH1 PVR LGALS9 CNTN2 LAIR1 TTR NPTX1 IGSF3 IDO1 EFNA4 CD70 MAD1L1 TPP1 SHISA5 SORT1 PGR ANGPT1 TRIAP1 LILRA3 AMOT IL21R CPXM1 FCGR3B IL10 BST2 CHCHD6 CXCL3 IL22 RIGI CNTNAP4 TACSTD2 CD200R1 HAVCR2 CKAP4 ZBP1 ADA CPOX ADA2 TNFRSF8 FAP NDUFA5 GAMT SEMA3G FUT8 TNFSF12 TNF CAT TNFAIP8 PTP4A3 GAS6 LILRB5 IGFBP7 CLEC1B ARAF CEACAM21 ICAM3 CD80 ROR1 SIRPB1 TNFRSF9 NPL LILRB4 GZMA SCG3 EDN1 CD79B SCN3B HRG CCL24 MEP1B GCNT1 RNASE6 TPRKB CXCL8 LTA OMD SERPINB9 CLEC4C THBS2 CD300E IFI30 UBQLN3 DSC2 EZR NT5E NMI TNFRSF10C KIF1C C4BPB LIFR CD177 ST3GAL1 SLAMF7 GNPDA1 DMP1 FCRL2 CYB5R2 PILRB SEPTIN8 CALCA DKK3 CETN3 SERPINE2 CXCL5 AFP SERPINA9 CXCL9 FGL1 MANSC1 HS3ST3B1 RICTOR KLF4 EGFL7 TNFSF13B RABEPK MYBPC2 HMOX1 KIAA1549 ADGRE2 PSME1 IFNG KLRB1 ANGPTL2 CCN2 CHAD GUCY2C LAP3 HHEX CLEC4G GFER TRIM21 EPHB6 LILRB1 SOD3 BMPER MSR1 STC2 DHPS THOP1 MILR1 UBE2L6 CDON GPA33 REN IL15 CLSTN3 MMP1 SIAE NUDC HLA-E CCL20 PDCD1LG2 M6PR ANXA5 IL18 CD86 IFIT3 CA12 CCL3 CX3CL1 CD300A NCR3LG1 LAMB1 TNFRSF11B ADGRE5 RIPK4 SELL KCTD5 GRPEL1 ADGRE1 CDK1 FOS LRRC37A2 LEFTY2 SELP CRIPTO TNFRSF13B CEACAM16 GAL C1QA ZBTB17 SDC4 GIMAP7 CTRL LILRA2 SYT1 CD83 LY9 ADAMTSL2 ALDH1A1 COCH B4GALT1 ERN1 ENPP6 CD22 B2M CDH2 IL12B IL33R RNASET2 CD72 CCL8 CLEC6A SCPEP1 ULBP2 STAB2 CBLIF KLRF1 NCAN LTBP2 LGALS3 BCL2 IL12RB1 MINDY1 FCRL6 ARHGEF12 CASP7 CRTAM ENTPD5 TMEM25 CXCL11 LAG3 ACRBP CD36 LAIR2 CNTN1 SIGLEC9 NMT1 PLXNB2 MET CXCL13 NAGK CREBZF SSC5D LMNB2 IL18BP MATN2 TFRC C1RL LILRA4 PCDH17 LPO NELL1 GRIN2B FASLG ASGR1 APOA2 CSF2 HEXIM1 CRELD1 TBC1D23 TGFA PDGFRA TMEM106A DLL1 CLEC4A POSTN TFPI2 CCL19 GZMB
Column: mmc10.xlsx-Fever-Assay

Genes (606): TFRC CEACAM6 CD38 TTR LTA CD177 CCL17 SIAE SIRPB1 CD200R1 MSMB MKI67 VSIG4 MAD1L1 KYAT1 SERPINA5 PPCDC HHEX IL15 SPP1 MSR1 CR1 IL18 REN NID2 B4GALT1 EDAR MATN3 HNMT LYN PDGFA LAMA4 CCDC50 MXRA8 CD3D LILRB1 BCL2 ADGRE2 SEMA7A CLSTN2 NAGK HLA-E NELL1 CKAP4 LILRB5 APP CD5L IL1RN TNFRSF1B EHD3 LAIR1 LCP1 EGFL7 SERPINE2 SORT1 TNFRSF13B SIGLEC5 CFHR5 C1S LILRB4 OSCAR CD80 B3GNT7 ZBP1 CLEC4A MANSC1 LAG3 TNFSF10 C1QA SIGLEC1 CNTN2 BCL2L15 LY9 NCAN CPA4 PPBP ULBP2 PDIA3 SEPTIN8 GBP1 EDN1 CCL19 LAMP3 CD48 CA9 MBL2 TMEM106A SRC OSM EZR CXCL1 EPHB4 TNFRSF9 LAMB1 OGFR SCPEP1 IL32 APOA2 AGRN PQBP1 LILRA6 C1GALT1C1 CD74 SERPING1 CD70 SCG3 IL2RG ITGB7 BTN3A2 SEMA3F CD84 CD63 CSF2RB LGALS9 CD40LG CD69 C9 LAIR2 TNFSF12 COL3A1 HEPH MFAP5 GZMA IFNGR2 ENTPD5 UBE2L6 TLR3 CLEC7A GPC5 APOM KLRF1 ADAM12 SUOX NCR1 CD27 CALCA LGMN ANGPTL1 IGDCC3 CREG1 CLEC1A DCTPP1 DNAJA1 NT5E CD7 HMOX1 AFP CD101 ADGRE5 TPR JAM2 SPINK2 RAD51 GAL PDCD1LG2 IFNLR1 GPI ERBB3 NCF2 SLITRK2 STAT2 CCND2 CXCL6 CRTAM CRTAC1 SMPD1 SSNA1 GHR NOTCH2 HS3ST3B1 PLA2G15 IFIT1 MMP9 IL2RA QPCT NDST1 CCN2 CSF1 DHPS IDO1 LTBP2 GRN HMCN2 KIR3DL1 SAP18 CCN4 PDIA2 IL2 CLEC4G GZMH HPCAL1 PSME2 CDON VWF SDC1 APOC1 MOG WARS1 PCDH1 TPP1 ANGPTL2 FH NCR3LG1 GNPDA1 GNLY GLA LILRA5 ICAM1 LILRA2 CD4 CD1C TNF SRPX MPIG6B SERPINA3 KIR2DL2 HBEGF ANXA5 GLB1 DLL1 SLAMF8 IL3 CCL24 CETN3 CTSZ WFIKKN1 LRRC37A2 NMT1 CHAD PLAU OSMR GBP2 SMAD3 PTPRK FASLG ASAH1 AFM PLB1 PSG1 LRIG1 OMD TACSTD2 THOP1 SNAP29 ICAM5 NOMO1 TMEM25 CXCL11 PCDH17 FGFR4 POSTN MIA IFNG SPOCK1 AMOT B2M THBS2 MMP1 SIGLEC7 GRIN2B GRPEL1 HAVCR2 HLA-A CEACAM8 ICAM2 CHCHD6 CLEC6A CX3CL1 ARSB SEMA3G ITGAV PSME1 RNASE6 CD300A C1RL CEACAM16 DKK3 CNTN1 TNFRSF6B ADAMTSL2 C6orf58 ENPP6 PVR CDH22 FUT8 GCNT1 CLEC11A SERPINE1 LILRA4 ARHGAP5 DSC2 TRIAP1 MAMDC2 TINAGL1 OMP SSC4D ANGPT1 IL33R GABARAP PAXX SIRPA CD72 SERPINA9 CNTNAP4 RNASE1 CASP7 NPHS1 SDC4 IL1R2 FCGR3B CD160 CD22 PODXL2 FAP RIPK4 SYNGAP1 ALDH1A1 CD300C LAP3 SHMT1 DPY30 TNFSF13 SFTPD ENTPD6 CD86 SELP KIT COMP ASAH2 CDH15 CREBZF IFIT3 CA14 SIGLEC9 SCN3B CDCP1 SH2D1A PTPRF SMPDL3A PDGFB CDK1 RANBP1 KLK13 ZNRD2 IL17D SIGLEC10 BLNK LPO MEP1B MEP1A SEMA4C MCFD2 CLEC4D PLXNB3 CLEC1B PDCD1 SMPDL3B MILR1 ERMAP CAT PGLYRP1 HSPB1 DMP1 CCL21 ADA GFER IGDCC4 AHCY GGH TXNDC15 KIAA1549 ADGRG1 LRG1 CSF2 CD274 TNFRSF10C MATN2 KCTD5 DPP7 EPO ERN1 LIFR FUT1 CD8A CCL8 VMO1 FOLR3 CFB KIRREL1 DNPEP PILRB SBSN CXCL10 SHISA5 TCN2 EPHA2 KLRB1 PILRA DKK1 ITGA5 KRT5 GIMAP7 NFASC ACP6 ANXA2 TPK1 FKBP4 SAMD9L STAB2 CRELD1 SKAP2 SSC5D CD14 BST2 ITGBL1 TXNRD1 CDC42BPB STC2 TLR1 FLT4 RNASET2 SLAMF7 CRIM1 FOLR2 IL12B SERPINA4 FETUB FNDC1 FGL1 FCRL6 COCH ST3GAL1 SORD CD83 DAAM1 IL12RB1 SERPINB9 CD79B CXCL3 MYL1 CEACAM21 CXCL8 IGFBP7 TGFA C1QL2 IFI30 XCL1 TNFRSF11B FCRL1 TIMP3 COL2A1 HEXIM1 JCHAIN S100A13 ART3 CTSH PSMC3 EFNA4 CDH6 VCAM1 IL2RB ORM1 CD36 KLF4 FCRL2 GLI2 GZMB MAMDC4 ROR1 VNN1 ITGAL ICAM3 ASGR1 CPXM1 LCN2 EPHB6 BMPER RECK SOD3 LILRB2 C4BPB KYNU LIF EPHA4 FOS CD226 PTP4A3 HTRA2 MEGF10 COL4A1 NPTX1 ITGA6 CDH2 CEACAM1 CLEC4C CACNB3 TNXB BLMH CD300LF CCL20 CLSTN3 SCARB2 SIGLEC6 CD300E FBLN2 CXCL14 IL17C IFNL1 FCAMR TNFRSF8 CD6 NOTCH1 SIL1 CD93 DBH LILRA3 PPP3R1 MAN1A2 ENTR1 TNFSF13B PTPRZ1 EREG VNN2 CXCL9 TCOF1 CHRDL2 DUT GALNT3 LMNB2 FGF5 CXCL13 SLAMF1 CBLIF RRM2 ATG16L1 IGSF3 PLXNB2 CWC15 TYMP GAS6 ZBTB17 UMOD ADGRE1 CXCL5 PDGFRA CR2 VEGFC CCL3 MCEMP1 CCL16 MERTK IL18R1 PLXNA4 ENPP7 GOLM2 ADM ASPSCR1 IL17RB CRLF1 CD276 IL22 EFNA1 HRG TMSB10 PRDX1 GALNT5 M6PR ITIH3 LY75 MZB1 NPL ACRBP SYT1 TNFRSF4 PLAUR ALDH2 FCRL5 SELL CTSO IL10 DEFB118 NUDC CRIPTO RABEPK RIGI LGALS3BP CTRL FUOM TFPI2 ADA2 ESM1 FRMD4B MARCO DTX3 IL18BP CCN1 XG SPON1 GPR37 HSD11B1 CCN3 OLFM4 TRIM21 NOS3 NMI CTSC
Column: mmc11.xlsx-Leukopenia-Assay

Genes (786): SERPINA5 ALDH2 PSPN LGALS3BP CDHR5 PDIA3 WARS1 LAP3 SEMA3F ADGRE5 MMP8 IL2RA MFAP5 PSMC3 SERPINA3 SERPINE2 IL34 CRTAM RNASET2 TACSTD2 SIGLEC5 PLXNB3 OMP BCL2L15 CCL8 CEACAM16 HRG TFRC CLEC3B ZNRD2 CR2 SLAMF1 EDDM3B C4BPB NOTCH2 PPP3R1 TPK1 BTN3A2 IFIT1 ENPP7 GLB1 C19orf12 SDC1 HLA-A ITGA5 CD48 SHMT1 OTUD7B NPL GZMA CSF1 SIGLEC1 CCL28 CTSO CTHRC1 CDCP1 VMO1 ICAM5 ROR1 STC2 CCDC50 IL6ST ADIPOQ GFRA3 PCBD1 COL4A1 CNTNAP4 OSCAR C1QTNF1 LIFR MXRA8 FCRL6 SIGLEC9 CRTAC1 WFIKKN1 SATB1 FASLG CA6 TNFRSF11B M6PR SRC IL13RA1 HTR1A SSC4D TK1 IL17RB NECTIN2 SCG3 SSNA1 VEGFD GCNT1 ADGRE1 FKBP4 ACRBP GPR37 CBLIF FGF7 LILRB2 SFTPD STAU1 CWC15 CCL23 LRG1 S100A13 IGDCC4 PADI4 CCN4 IL18R1 VEGFC CDH15 NAGA CCNE1 GZMB TNFSF12 GAS6 BST2 ICAM2 BLMH OSM ENTPD6 XCL1 IFNG LCN15 AHNAK2 CXCL9 TINAGL1 CA9 PDGFB FEN1 SMOC2 KLK3 CREG1 APOM CASP4 TPP1 GPC5 GRN LAIR2 ZBP1 MIA C9 B2M ITGAV ANGPTL1 CRELD1 CLPS LMNB2 PLA2G15 C1S COMP C1QA SYT1 ENTPD5 NELL1 L3HYPDH ADAM22 TCOF1 VIT MEP1A FGFBP3 IL17D TFF2 CXCL1 LYN GALNT5 EPHB6 SERPINE1 GALNT7 MET LAMB1 SPESP1 ALDH1A1 CLEC1B IL33 RNASE1 SYNGAP1 ITGBL1 ERP29 KLRB1 CD109 MILR1 CETN3 TIMP3 ITM2A IL1R2 BCL2 NRP2 PVR ADA2 ASAH1 CD74 HEXIM1 BLNK CXCL6 PPBP ITGA11 F13B CXCL5 SERPING1 SH2D1A CRLF1 CLSTN2 ACRV1 SCARB2 ESM1 SIGLEC10 IFNAR1 FGFR2 EZR PLAU MANSC1 APOC1 TRIM21 OSMR ANXA5 ADAMTS8 ASAH2 CD36 FYB1 CDA STAT2 DNAJA1 KYAT1 ICAM1 CCL4 FGFR4 DKKL1 KIR3DL1 TNFRSF6B FOLR3 NOS3 CELA2A CCL26 TXNDC15 KIT PLXNA4 MCEMP1 TNFRSF1B PTPRZ1 SFRP1 GZMH SPRR3 SERPINB1 GRPEL1 IFNLR1 SAMD9L PSME1 CASQ2 SERPINA9 CD86 IFIT3 ADAM12 GP6 SPON1 GLA ADM FNDC1 HS3ST3B1 IFNGR2 CX3CL1 CTSZ CXCL13 NCR1 IGFBP2 SCPEP1 TNIP1 LILRB5 ASPSCR1 EFCAB14 DKK3 CTRL CLEC6A CD300LF SIGLEC7 LAMP3 EPHA2 CD22 GALNT3 OGFR NAAA SEC31A BMPER MEP1B IL1RN CEACAM21 LTBR LILRA2 CCL3 CXCL14 SLAMF7 MTUS1 CDH6 B3GNT7 ADAMTSL2 CDK1 COCH TGFA ADAMTSL5 LILRA4 GIMAP7 CD164 SERPINA4 CKB JCHAIN CD63 CCND2 MKI67 IFNL1 INSL3 CD300E EGF SIRPA SOD3 VEGFA CLC PTPRK REG4 MATN2 RAD51 CA14 TLR1 LRRC37A2 CEACAM1 PFKFB2 GGH ADGRG1 MEGF10 FES FABP6 CDH2 LGMN SDC4 APOE SCRG1 THBS2 TCL1A EDN1 TNFRSF10A SIGLEC8 EPO FGL1 SORT1 GABARAP CCL19 SKAP2 ITIH3 EFNA4 FCRL1 SELP FBLN2 C2 PLXNB2 ACP6 PON1 CAT SPOCK1 RNASE6 NT5E CRIM1 VAMP5 NCF2 TNFRSF13B CLEC1A CD72 ANXA11 C1GALT1C1 NID2 HBEGF CD177 RRM2B NPTX1 MDGA1 CCL24 KLRF1 CFHR5 ERBB3 OLR1 DPY30 ICAM3 CCL7 HAVCR2 ITGA6 SPP1 QPCT SPINT3 FETUB FCRL5 IL33R TNFSF10 LPO C6orf58 PCDH1 AHNAK LY9 TCN2 SLITRK2 FGFBP2 DPT CD300A LGALS9 LILRB4 IL15 AHCY HHEX DNPEP CFB IL15RA TNFRSF1A CD14 FUT1 ARSB SIL1 TNFRSF17 LAG3 CD276 SORD TREML1 ADAM15 ADGRG2 LCP1 TDO2 IL22 GBP2 IL12B IL12RB1 PQBP1 PDIA4 LTBP2 DCXR DLL1 MDK FAM20A IL18BP RECK CLEC4D STC1 ORM1 LRIG1 CD7 RNASE3 HPCAL1 MMP9 DAPK2 LILRA6 CXCL16 CALCA CD27 UBE2L6 PSG1 MBL2 SKAP1 CKAP4 TRIAP1 FUT8 CD274 CD59 APOA4 CNTN1 COL2A1 MPIG6B NOMO1 DPP7 CD38 EGFL7 PDGFA HMCN2 AGRN PILRA F9 CXCL10 TMEM25 SCT CD101 TXNDC5 ERN1 SEMA4C NPDC1 MSR1 ANXA2 MTHFD2 PCDH17 CDON IL32 PTPRC GPI LAIR1 FH EDAR DHPS CLEC4A PODXL2 SFRP4 RBP5 SIGLEC6 PDCD1LG2 PRDX1 CD5L FCAMR PDGFRA TSC22D1 ENPP6 PLB1 HNMT CCN1 CSF2RB B4GALT1 CD84 TNFRSF10B RBP7 KYNU LAMA4 ITGB7 BANK1 CEACAM6 CD4 ASGR1 FCRL2 MAPRE3 PGLYRP1 SSC5D TNFRSF4 MERTK CPQ SUOX CHCHD6 EPHB4 SCRIB SELL IL6 ACTN4 LRP11 SERPINB9 GP1BB GDF15 FOLR2 HRC PIK3IP1 TNFSF11 VNN2 SPINK2 P4HB CEACAM8 RANBP1 FGF21 FAM13A AMFR KLK13 RIGI ANGPT1 CHAD LMNB1 SIAE CLEC4G FUOM CTSD DCTPP1 GBP1 CCN3 LIF BGN PSME2 MMP1 SERPINH1 ADA CDH22 GFER CD70 HMOX1 CCL2 GNPDA1 LCN2 LTA EFNA1 IL36R CTSC MAMDC4 DTX3 CLEC14A LRRN1 IGDCC3 GOLM2 CPOX IL2RG KCTD5 CRIPTO CR1 MOG SLAMF8 RRM2 PNLIPRP1 LY75 TNFRSF10C SEMA7A IGFBP7 NHLRC3 CCL16 PCDH12 VWF DSC2 LSM1 VSIG4 ANXA3 CD160 HSD11B1 GMFG IL17C MAN1A2 FLT4 AFP DEFB118 NUDC XPNPEP2 LILRA5 SBSN PDCL2 GNLY JAM2 SWAP70 BACC1 CXCL11 GAL COL3A1 CD200R1 KLF4 RIPK4 ATG16L1 CCL20 SHISA5 ST3GAL1 IL10 MATN3 DMP1 MAD1L1 DBH EPHA4 CD1C PPCDC ANGPT2 MAMDC2 THOP1 UMOD PILRB CCN2 STAB2 CNTN2 ANGPTL2 CPXM1 FOS TMSB10 HSD17B3 PTPRH GHR TLR3 GH2 CD6 TTR VCAM1 ULBP2 CTSF NHERF2 ARHGAP5 CTSH ALDH3A1 POSTN GSR TNFSF13B IDO1 HLA-E ADAM9 C1QL2 PDCD1 CLEC7A C1RL CXCL8 ENTR1 MSMB NMI PTPRF PLAT MFAP4 SMPDL3A PTP4A3 TNFRSF8 REN PAXX TMEM106A ZBTB17 SLC39A14 NCAN DKK1 AMOT HEPH CD28 NAGK CD79B TNFRSF19 IL18 ART3 SIRPB1 CXCL3 TNF REPS1 CCL21 MARCO DUT IL1R1 CSF2 ERMAP CD80 TYMP TFPI2 CLEC4C SEPTIN8 KIAA1549 RABEPK SMPD1 NUB1 FCGR3B PDIA2 RBFOX3 NFASC CRHBP IL3 CCL17 PRG3 DAAM1 CLEC11A CD83 RASSF2 CLSTN3 CD300C KIR2DL2 SMAD3 TNFSF13 EREG FAP CPA4 USP28 APP TNXB SUSD2 TPR MZB1 LILRB1 XG CASP7 TOMM20 FGF5 CD8A TNFRSF9 EGFLAM CD226 HGF NPHS1 CD93 LONP1 ADGRE2 AFM OLFM4 GSTT2B TEX101 PLAUR KLB NTF3 PM20D1 GIMAP8 LILRA3 SRPX SEMA3G IL3RA RSPO1 GRIN2B NPTX2 S100A12 CHMP6 OMD TXNRD1 NCR3LG1 HTR1B HTRA2 IFI30 NOTCH1 CD40LG APCS VNN1 KRT5
Column: mmc12.xlsx-Female_vs_Male_Sex-Assay

Genes (645): DPP7 DBH C2 IL3RA SSC5D PPBP IL2RG S100A13 IL36R LAP3 CNP GLB1 LAMA4 IL18R1 LAMB1 PDCD1LG2 CD38 DMP1 GLA CCL8 SHMT1 MAD1L1 SIGLEC5 IL18BP LGALS3BP TPR CD63 AFP TTR CLEC7A CXCL14 PPP3R1 CTRL LILRB1 TNFRSF11B NPL GNLY GBP2 ENTPD5 ART3 TNFRSF4 ANXA2 ENTR1 IGDCC3 CLEC4G TFPI2 VMO1 FUT8 ENPP6 SLC39A5 CDH22 LILRB5 ZBTB17 CSF1 CD300E CBLIF STC1 GAS6 TNFRSF10C STAB2 CLEC6A MCEMP1 CD300A TGM2 MPIG6B PPME1 TRIM21 CD300LF CCL19 LMNB1 C1RL PILRB SPOCK1 CLSTN2 APOC1 PTPRZ1 NPTX1 CCL3 TMSB10 FAP CD22 CR1 IL6 VSIG4 B3GNT7 ITGA6 SELL CKAP4 TXNRD1 PTPRK PDIA3 B2M NMI STC2 GALNT3 FASLG TYMP C1S KIAA1549 CNTN2 PAXX FNDC1 SLAMF8 CXCL9 SLAMF1 GBP1 EIF4EBP1 MAMDC2 CLEC1A CXCL3 UBXN1 BMAL1 QPCT IFNG EPHB6 CXCL10 SKAP2 GZMA LILRB2 CCL16 SAMD9L OMP CD4 IGHMBP2 CORO6 TMEM106A EZR CDH6 CTSH HEXIM1 PDGFB CD101 F9 HNMT PDGFRA CSF2RB ESM1 NOS3 GPI AKR1B1 IL33 UBE2B PIK3IP1 LYN SIRPA GALNT5 COL3A1 SERPINE1 XCL1 RUVBL1 CRTAC1 LSM1 GZMB DXO ANXA5 APOM ENPP7 CAT ADIPOQ GGH FOS RANBP1 ADGRE2 MAN1A2 SYNGAP1 IFIT3 MANSC1 FGF5 TPP1 HPCAL1 DEFB118 DSG2 CA14 DAAM1 OLFM4 GFER CA9 TNFSF11 CXCL5 SEMA3F ICAM1 MATN3 KRT5 MSMB GRN CASP7 EFNA1 ADA2 CDCP1 UBE2L6 MIA FSTL1 C6orf58 PLA2G15 ZBP1 FGF7 ACRBP HHEX RIPK4 CD74 SRPX CRELD1 GRPEL1 CD6 B4GALT1 SFTPD MEP1B MXRA8 ITIH3 LIF NDST1 ADM POSTN CD27 NCAN SMPDL3A SCG3 CRIM1 LY9 LILRA2 MERTK ADGRG2 CD226 TNFRSF6B IL10 HLA-E PDCD1 MTHFD2 TOMM20 IFIT1 CWC15 NOTCH2 GZMH LAMP1 GNPDA1 KIR2DL2 CLEC4C EDAR CDON SPINK2 TCL1A LRG1 STAU1 SCARB2 HLA-A LRRC37A2 APOE ANGPT1 PRDX6 PRKD2 CXCL13 SERPINA5 IL15 CSF2 GRIN2B PECAM1 MMP1 ADAMTSL2 COL4A1 SDC4 GABARAP KLRB1 DNPEP ALDH1A1 TNFRSF8 CHCHD6 KYNU SFTPA1 CD70 PLXNB3 DUSP29 NCR1 IL33R LPO ADAM12 HAVCR2 IL1R2 DPT ROR1 ATP1B1 IL2RA PSME2 BSG BST2 EREG EGFL7 LTBP2 COMP TLR1 RIGI SSC4D KIR3DL1 IL1RN BTN3A2 EDN1 CEACAM16 CPXM1 SPON1 SELP RECK IFNGR2 KLK13 FCRL1 RPE DUT LGMN SLITRK2 MATN2 IL3 COCH SMPD1 DKK1 EFNA4 CLSTN3 C1QL2 CTSZ SIAE LTA DPY30 SOD3 SERPINB9 CRIPTO GIMAP7 TNFRSF19 ALDH2 UMOD GMPR CLEC11A APP IFNL1 TCN2 FH LAIR1 RNASET2 TNFSF12 SIGLEC7 PSME1 CD79B SLIRP FGL1 CR2 NRGN KIF20B CXCL11 SLAMF7 DLL1 GAL LCP1 ULBP2 NRP2 PLAU FLT4 MMP10 RAD51 CTSO TCOF1 CREG1 SERPING1 C1GALT1C1 PODXL2 PQBP1 MDH1 RAD23B STAT2 VCAM1 MEP1A NPHS1 CRLF1 IL12RB1 MBL2 IL18 PTPRF SDC1 TNFRSF9 CCL17 DTX3 DDT HRG RABEPK GHR EPB41L5 ARSB LILRA4 TNFSF10 NT5E PLB1 ERBB3 TFRC IL13RA1 FOLR2 CEACAM6 ZNRD2 SBSN FGFR4 HTRA2 ANGPTL1 PRDX1 CD7 RNASE1 PDGFA BLNK MKI67 PLXNA4 OGFR CNTNAP4 TNFRSF1B CD40LG HTR1B CEACAM1 MSR1 IL17D CLEC14A TXNDC5 MAPRE3 CDK1 KYAT1 CD274 GCNT1 LIFR BCL2 ICAM3 C9 OSMR REN SPINT2 SERPINA7 CCN2 PDIA2 LILRA3 KLRF1 FCGR3B DFFA CCND2 C1QA SIGLEC10 SEMA4C CTSD LHPP TNFSF13B MMP9 CX3CL1 DCTPP1 KIT HBEGF EGFLAM PLXNB2 SERPINA3 CRTAM EPO FYB1 THBS2 SCPEP1 PSG1 TNFSF13 TNFRSF13B FOLR3 KCTD5 CD93 NCR3LG1 ORM1 DHPS CD80 ST3GAL1 SEPTIN8 CEACAM21 CD300C NOTCH1 CD48 TNXB WARS1 HMOX1 NUDC CETN3 ADGRG1 SH2D1A ASAH2 CDH2 CTSC CLEC4A F11R ATG16L1 ENTPD6 DSC2 SIGLEC1 DKK3 SSNA1 NID2 REG4 SCRG1 M6PR PILRA LILRB4 RNASE6 HSD11B1 CD160 LAMP3 FCRL2 SIGLEC9 CD177 IGDCC4 KIRREL1 SERPINA1 HMCN2 AMOT CD72 IL32 ICAM2 PON1 PPCDC IL22 GPC5 TDP1 ASAH1 OSCAR XG SMAD3 KLF4 GSR HS3ST3B1 FCRL6 GOLM2 TRIAP1 FKBP4 TNF SORD THOP1 OTOA LRRN1 TLR3 JCHAIN PSMC3 LILRA6 CNTN1 SEMA7A LRIG1 NUDT5 CHAD RSPO3 LMNB2 NOMO1 KLB AHCY CD86 EPHA2 CLC ITGAV SERPINE2 ACP6 FCRL5 ERN1 MFAP5 TACSTD2 IDO1 CLEC1B SEMA3G CPA4 PCDH17 AGRN CALCA C1QTNF1 FUOM FUT1 NAGK PLAUR SORT1 PVR IL17RB LILRA5 BCL2L15 LAG3 TIMP3 SIRPB1 PTP4A3 SPP1 ANGPTL2 CXCL8 CCN3 SIGLEC6 WFIKKN1 ADA SIL1 IGFBP7 TMPRSS11B FBLN2 CFHR5 SERPINA9 PCDH1 SERPINB1 DNAJA1 RNASE3 IFI30 CCN1 FCAMR LGALS9 RRM2 ASPSCR1 CFB ASGR1 IL12B VWF TXNDC15 OMD SHISA5 CCDC50 COL2A1 NIT1 CD84 TINAGL1 NELL1 MOG CD83 BMPER CCL24 MEGF10 CHMP6 SRC BLMH CD36 APOA2 ITGBL1 MARCO ADGRE5 CD14 C4BPB HEPH CD5L CD200R1 ITGA5 SUOX ITIH4 CXCL6 ADGRE1 NFASC CD8A LAIR2 IL17C IFNLR1 CD1C CXCL1 LY75 ADAMTS8 IL6ST MILR1 SYT1 TGFA
Column: mmc13.xlsx-Age-Assay

Paper: PMC12056955
